Source: Rummagene, which extracts columns of genes from supplementary tables. Genes are given as human symbols even where the study used another organism, and not in the table's order.

Genes (8): PASD1 SP100 JARID2 PLCG1 TANGO6 RARA PDK3 ACSL6
Column: CPR-56-e13471-s001.docx-10-Off-target_gene
Caption: and the frequency order of HLA‐A, ‐B, ‐C, ‐DR, ‐DQ typing in China (Table **S7**)  FIGURE S1: Percentage coverage by human leucocyte antigen (HLA) in different populations. (A) HLA‐A, HLA‐B, and HLA‐C allele frequencies among the 169,995 donors in the CMDP registry in China. Fourteen strains of HLA‐AR, 37 strains of HLA‐BR, or 18 strains of HLA‐CR human embryonic stem cell (hESC) are required to cover >95% of the population in China. (B) The top‐14 HLA‐A allele frequencies in eight regions of China. (C) Allele frequency of HLA‐A*11:01 in these areas in the world. (D) Allele frequency of the Chinese top‐14 most prevalent HLA‐A alleles in these areas around the world. FIGURE S2: Generation of human leucocyte antigen (HLA)‐A11R human embryonic stem cells (hESCs). (A) Agarose gel electrophoresis for PCR‐genotyping products for engineered HLA‐A11R hESCs. Red arrowheads indicate selected clones for the subsequent experiment (HLA‐A, BR#1, HLA‐A11R #32). Blue arrowheads indicated the wild‐type (WT) band. (B) PCR confirmation of knockout of HLA‐B, HLA‐C, and CIITA is related to Figure 1B. (C) Sanger sequencing reveals that in the HLA‐A11R cell line, 3312 bp were deleted on both HLA‐B alleles, 4633 bp were deleted on both HLA‐C alleles, 71 bp were deleted on one CIITA allele and 18 (8 + 10) bp were deleted from the other CIITA allele. FIGURE S3: Differentiation of human embryonic stem cells (hESCs) to endothelial cells. (A) Schematic illustration of the endothelial cell (EC) differentiation strategy for hESCs. (B) Typical phases of EC differentiation were shown by phase‐contrast imaging. hESCs stage on Day 1, mesoderm stage on Day 4, and EC stage on Day 6. Scale bars, 200 μm for Day 1. 10 and 100 μm for Days 4 and 6. (C) Representative flow cytometry assay for CD31 and CD144 expression on hESC‐ECs differentiated from wild‐type (WT) or human leucocyte antigen (HLA)‐A11R hESCs. (D) Histograms displaying the differentiation efficiency of hESC‐ECs from WT or HLA‐A11R hESCs. Columns show the mean ± SD of three independent experiments. ECs were counted by CD144 and CD31 double positive staining. Isotype staining was used as the negative control. FIGURE S4: Pluripotent characterization of engineered human embryonic stem cells (hESCs). (A) Relative expression of pluripotency transcription factors (SOX2, OCT4) was measured by real‐time quantitative PCR in WT, HLA‐A11R, and iC9‐HLA‐A11R hESCs. (B) Expression of pluripotency markers (SSEA4, TRA‐1‐60, TRA‐1‐81) at the membrane surface was measured by flow cytometry analysis in wild‐type (WT), human leucocyte antigen (HLA)‐A11R, and iC9‐HLA‐A11R hESCs. (C) Immunofluorescence staining for the hESC markers OCT4, SOX2, SSEA4, and NANOG of iC9‐HLA‐A11R hESCs. DNA was stained with Hoechst. Scale bars, 48.3 μm. (D) Pluripotency was confirmed by the formation of WT or HLA‐A11R‐derived teratomas containing tissues from all three germ layers (ectoderm, mesoderm, and endoderm). Scale bars, 50 μm. FIGURE S5: Flow cytometry (FCM)  [...]

Paper: PMC10212709
